Paper: PMC10693249
Source: Rummagene, which extracts columns of genes from supplementary tables. Genes are given as human symbols even where the study used another organism, and not in the table's order.

Column: copd-18-2739.nxml--Gene
Caption: obtained by screening with the cytohubba plug-in (details about the genes are provided in **Table 2**)  Table of Detailed Information About 10 Hub DeLMRGsPLA2G7HPGDSLEPPTGES3LEPRPLA2G2DMED21SPTLC1BCHEPLA2G4A
Genes (10): PLA2G2D, SPTLC1, BCHE, MED21, HPGDS, PLA2G7, PLA2G4A, LEPR, LEP, PTGES3
